Paper: PMC9671214
Source: Rummagene, which extracts columns of genes from supplementary tables. Genes are given as human symbols even where the study used another organism, and not in the table's order.

Column: Table2.XLSX-GSE69063-sepsis-Gene_Symbol
Caption: Click here for additional data file
Genes (243): ABCD2, ACER3, ADAM9, ADGRE3, ADM, AFF3, AIM2, ALOX15, ANKRD22, ANKRD34B, ANKRD36C, ANXA3, ARG1, ATP2C2, ATP8B2, ATP9A, B3GNT5, BACH2, BCL11B, BCL2, BCL2A1, BMX, BPI, C1QB, C3AR1, CA4, CACNA1E, CAMK4, CARD6, CASP5, CASS4, CCDC141, CCDC71L, CCN3, CCR3, CCRL2, CD177, CD2, CD22, CD27, CD274, CD28, CD3E, CD3G, CD4, CD40LG, CD5, CD59, CD6, CD96, CDADC1, CEACAM1, CEBPD, CGAS, CGB8, CHIT1, CKAP4, CLEC4D, CLEC5A, CLEC6A, CNIH4, CRISP3, CYP1B1, CYSLTR2, CYSTM1, DACH1, DCUN1D3, DDAH2, DPP4, DRAM1, ECHDC3, EEIG1, ENTPD7, ERI1, ERLIN1, ESYT1, EXOSC4, F5, FAM117B, FAM151B, FAM20A, FBXO6, FCAR, FCER1A, FCMR, FKBP5, FLT3LG, FOLR3, G0S2, GADD45A, GALNT14, GCNT4, GOLGA8A, GOLGA8B, GPR160, GPR174, GPR183, GPR84, GRAMD1C, GRB10, GYG1, HGF, HK3, HP, HPGD, HSPB1, IDI1, IFI27, IL18R1, IL18RAP, IL1R2, IL5RA, IL7R, INPP4B, IRAK3, ITK, KCNE1, KCNMA1, KL, KLF12, KLHL2, KLRG1, KREMEN1, LCK, LCN2, LDHB, LEF1, LILRA5, LIPN, LRG1, LRRN1, LRRN3, LTF, LY96, MAP2K6, MCEMP1, MERTK, METTL9, MGAM2, MMP8, MMP9, MS4A1, MS4A4A, MSRB2, MYBL1, MYO10, NAIP, NCOR2, NECAB1, NEDD4, NELL2, NFATC2, NFIL3, NLRC4, NSUN7, OLAH, OLFM4, OSM, P2RY10, PARP15, PATJ, PCNX2, PDSS1, PFKFB2, PFKFB3, PGLYRP1, PHTF1, PIGL, PLCG1, PLD4, PLSCR1, PPARG, PPP1R3D, PRDM5, PRKCQ, PSMA2, PSTPIP2, RAB20, RAB5IF, RASA3, RASGRP1, RCAN3, RETN, RNASE2, RNASE3, RPS6KA5, S100A12, S100A8, S100P, SAMSN1, SDHAF3, SEMA6B, SERPINB10, SERPINB2, SH3PXD2B, SIPA1L2, SIRPG, SKAP1, SLC1A3, SLC22A4, SLC26A8, SLC51A, SLPI, SMPD3, SMPDL3A, SOCS1, SOCS3, SORT1, SPOCK2, ST6GALNAC3, STK3, STOM, SULF2, TBC1D8, TC2N, TCF7, TCN1, TDRD9, TENM1, TESPA1, TGFBR3, THEMIS, TIFA, TLR5, TMEM204, TMT1B, TMTC1, TNFAIP6, TRABD2A, TRIB1, TSPAN18, TSPO, TXK, UBASH3A, UGCG, UPP1, VNN1, VPS9D1, VSIG1, ZAP70, ZDHHC19, ZNF438, ZNF827

Column: fgene-13-1056405.nxml--MCC
Caption: 11 for the visualization of molecular docking. The molecular docking details are shown in **Table 3**  4-OI-Sepsis molecular dockingTLR2MMP9NOS3PTPRCSIRT1HSP90AA1MMP2PPARA
Genes (15): CTSG, HSP90AA1, MCL1, MMP1, MMP2, MMP9, NOS1, NOS2, NOS3, PPARA, PRKCA, PTPRC, SIRT1, TLR2, VCAM1

Column: fgene-13-1056405.nxml--MNC
Caption: 11 for the visualization of molecular docking. The molecular docking details are shown in **Table 3**  4-OI-Sepsis molecular dockingTLR2MMP9NOS3PTPRCSIRT1HSP90AA1MMP2PPARA
Genes (15): CASP1, CTSG, HSP90AA1, MCL1, MMP1, MMP2, MMP9, NOS1, NOS2, NOS3, PPARA, PRKCA, PTPRC, SIRT1, TLR2

Column: fgene-13-1056405.nxml--Degree
Caption: 11 for the visualization of molecular docking. The molecular docking details are shown in **Table 3**  4-OI-Sepsis molecular dockingTLR2MMP9NOS3PTPRCSIRT1HSP90AA1MMP2PPARA
Genes (15): FABP1, HSP90AA1, MCL1, MMP2, MMP9, NOS2, NOS3, PPARA, PPARG, PRKCA, PTGS2, PTPRC, SIRT1, TLR2, VCAM1

Column: fgene-13-1056405.nxml--BottleNeck
Caption: 11 for the visualization of molecular docking. The molecular docking details are shown in **Table 3**  4-OI-Sepsis molecular dockingTLR2MMP9NOS3PTPRCSIRT1HSP90AA1MMP2PPARA
Genes (15): CCR5, FABP1, HSP90AA1, MAPK8, MMP2, MMP9, NOS3, PPARA, PPARG, PRKCA, PTGS2, PTPRC, SIRT1, TLR2, VCAM1

Column: fgene-13-1056405.nxml--Stress
Caption: 11 for the visualization of molecular docking. The molecular docking details are shown in **Table 3**  4-OI-Sepsis molecular dockingTLR2MMP9NOS3PTPRCSIRT1HSP90AA1MMP2PPARA
Genes (15): ACE, FABP1, HSP90AA1, MAPK8, MMP2, MMP9, NOS2, NOS3, PPARA, PPARG, PTGS2, PTPRC, SIRT1, TLR2, VCAM1

Column: fgene-13-1056405.nxml--EPC
Caption: 11 for the visualization of molecular docking. The molecular docking details are shown in **Table 3**  4-OI-Sepsis molecular dockingTLR2MMP9NOS3PTPRCSIRT1HSP90AA1MMP2PPARA
Genes (15): HSP90AA1, MCL1, MMP2, MMP9, NOS1, NOS2, NOS3, PPARA, PPARG, PRKCA, PTGS2, PTPRC, SIRT1, TLR2, VCAM1

Column: fgene-13-1056405.nxml--Gene_symbol; fgene-13-1056405.nxml--Hub_target
Caption: 11 for the visualization of molecular docking. The molecular docking details are shown in **Table 3**  4-OI-Sepsis molecular dockingTLR2MMP9NOS3PTPRCSIRT1HSP90AA1MMP2PPARA
Genes (8): HSP90AA1, MMP2, MMP9, NOS3, PPARA, PTPRC, SIRT1, TLR2

Column: Table3.XLSX-SwissTargetPrediction-Common_name
Caption: Click here for additional data file
Genes (96): ACE, ACE2, ADAMTS4, AKR1A1, AKR1B1, AURKA, BCL2, BRD2, BRD3, BRD4, CA12, CAMK2D, CASP1, CCR5, CHEK2, CLK3, CPA1, CREBBP, CSNK2A1, CSNK2A2, CTSA, CTSL, CTSV, CXCR2, DAPK3, DHODH, DUSP22, EDNRA, EGFR, EGLN1, EP300, EPHX2, FABP1, FABP2, FABP4, FFAR1, FFAR4, FGFR1, FLT3, GPR35, GRIN1, GRK6, HAO1, HAO2, HIPK3, HPGDS, HSP90AA1, ITGAV, KDM2A, KDM2B, KDM3A, KDM4C, KDM4D, KDM5C, KDM6B, KDR, KMO, LDHA, MAP3K8, MAPK14, MAPK8, MCL1, MDM2, MME, MMP1, MMP12, MMP13, MMP14, MMP2, MMP3, MMP7, MMP8, MMP9, NR1H4, NR4A1, NTSR1, PDE4B, PDE5A, PDGFRB, PFKFB3, PIM1, PIM2, PIN1, PTGDR2, PTGER1, PTGER2, PTGER4, PTGS2, PTPRF, PYGL, PYGM, RHOA, SCN10A, SLC16A3, SORT1, TBK1
